Paper: PMC9446343
Gene lists read by software from the paper's tables and supplementary files (Rummagene). Names were converted to human gene symbols, whatever the organism studied; row order is not kept.

Column: main.nxml--Subjects
Caption: three subjects; moderate inflammation in one and severe in another slaughtered on day 28 (**Table 2**)  Histological assessment of inflammation on mucosas of rabbits in Group 2C14C15C16C10C11C12C4C5C9
Genes (5): C12orf57 C4A C5 C9 PLAC8
